Paper: PMC12404983
Gene lists read by software from the paper's tables and supplementary files (Rummagene). Names were converted to human gene symbols, whatever the organism studied; row order is not kept.

Column: 41684_2025_Article_1588.nxml-Table_2-Gene
Genes (19): ABCA1, ABCG1, ALB, CD163, CD68, CD80, CD86, CXCL14, CXCL8, IFNG, IL1A, IL1RN, IL6, LBP, LEP, LTF, ORM1, TNF, TTR

Column: 41684_2025_Article_1588.nxml-Table_3-Gene
Genes (27): ABCA1, ABCG1, CCL3, CCL4, CD36, CD68, CD80, CD86, CXCL10, CXCL14, CXCL8, CXCR4, FASN, HP, IFNG, IL1A, KLB, LTF, MMP9, NOS2, ORM1, PPARG, S100A12, S100A8, SCD, SPP1, TNF

Column: 41684_2025_1588_MOESM1_ESM.pdf-2-TGFB1
Genes (30): ADIPOR1, APOA1, C1QB, CD163, CD36, CD68, CD80, CRP, CXCL2, CXCL8, CXCR4, FABP4, FTO, IL10, IL1RAP, IL6, IRS1, IRS2, LEPR, MMP8, MTOR, NFKBIA, NOD1, PPARG, RARRES2, RELA, SAA2, STAT3, TBP, TNF

Column: 41684_2025_1588_MOESM1_ESM.pdf-3-IRF5
Genes (28): C3, C5, CASP1, CCL2, CCL3, CD86, CHI3L1, CXCL10, CXCL14, FASN, FGG, HP, ICAM1, IL1B, IL1RN, IRF1, IRF4, IRF7, MMP2, NFKB1, NLRP3, S100A12, S100A8, SCD, SERPINE1, TF, TGFB2, TLR4

Column: 41684_2025_1588_MOESM1_ESM.pdf-4-Unnamed_0
Genes (12): ABCA1, ADIPOR1, CD14, CD163, CXCL8, HP, IL18, IL1A, IL1RAP, IL4, IL6, IRF1

Column: 41684_2025_1588_MOESM1_ESM.pdf-5-LY96
Genes (6): MMP9, NFKB1, RETN, S100A12, S100A8, TNF

Column: 41684_2025_1588_MOESM1_ESM.pdf-6-Unnamed_0
Genes (23): ABCG1, C1QB, CCL3, CD36, CD68, CD80, CD86, CXCL10, CXCL14, CXCL8, CXCR4, FAS, LTF, MMP9, MPO, NLRP3, NOD1, NOS2, PPARG, S100A12, S100A8, SPP1, TLR4

Column: 41684_2025_1588_MOESM1_ESM.pdf-8-Gene_of_interest
Genes (11): ABCA1, ACTB, ADIPOR1, B2M, CD14, CD163, CXCL8, HP, IL18, IL1A, IL1RAP

Column: 41684_2025_1588_MOESM1_ESM.pdf-9-IL4
Genes (12): IL6, IRF1, LTF, LY96, MMP9, NFKB1, PPIA, RETN, S100A12, S100A8, TNF, YWHAZ

Column: 41684_2025_1588_MOESM1_ESM.pdf-10-Gene_of_interest
Genes (10): ABCA1, ABCG1, ACTB, ADIPOQ, ADIPOR1, ALB, APOA1, C1QB, C3, C5

Column: 41684_2025_1588_MOESM1_ESM.pdf-11-Unnamed_0
Genes (10): CASP1, CCL2, CCL3, CCL4, CD163, CD27, CD36, CD68, CD80, CD86

Column: 41684_2025_1588_MOESM1_ESM.pdf-12-CHI3L1
Genes (11): CXCL10, CXCL14, CXCL2, CXCL8, CXCR4, FABP4, FAS, FASN, FGG, FTO, GAPDH

Column: 41684_2025_1588_MOESM1_ESM.pdf-13-HP
Genes (12): ICAM1, IFNG, IL10, IL18, IL1A, IL1RAP, IL1RN, IL4, IL6, IRF1, IRF4, IRF5

Column: 41684_2025_1588_MOESM1_ESM.pdf-14-IRF7
Genes (11): IRS1, IRS2, LBP, LEPR, LTF, MBL2, MMP2, MMP8, MMP9, MPO, MTOR

Column: 41684_2025_1588_MOESM1_ESM.pdf-15-NFKBIA
Genes (10): NLRP3, NOD1, NOD2, NOS2, PPARG, PPIA, RARRES2, RELA, RPL13A, S100A12

Column: 41684_2025_1588_MOESM1_ESM.pdf-16-Unnamed_0
Genes (13): SAA2, SCD, SERPINE1, SPP1, STAT3, TBP, TF, TGFB1, TGFB2, TLR4, TNF, TTR, YWHAZ
